Gene lists read by software from the paper's tables and supplementary files (Rummagene). Names were converted to human gene symbols, whatever the organism studied; row order is not kept.

Genes (475): EPHB4 RRBP1 PCDHGA4 ANXA1 CSE1L MAP1B MME MYH14 PLXNA1 HLA-A MAP1A ABCC4 SLC7A5 BDKRB2 ATP5F1A FN1 SNAP23 SLC4A7 ACE AHNAK SLC4A4 SLC16A3 PLXNA3 SMAGP TUBB6 EPHA2 ATP2B4 TBC1D10B RPN1 MSN CAD EPB41L3 DBF4 ANTXR1 NIM1K SLC5A3 SGCD SLC3A2 F10 GANAB PIEZO1 PRKDC PLXNA2 EEF1D TRPV2 GNAS NT5E MAP4 LRRC15 PVR VCL LASP1 PFKP EPHB2 PTPRM PCDH9 CTTN MEGF9 MRGPRF MICA RNF213 MFGE8 IPO5 LOXL2 FZD6 PEAR1 TNC TRHDE TXNDC15 CEMIP2 CACNA2D1 SLC1A4 TMEM119 TMEM165 SDC2 CD63 HSP90B1 RCN1 MRC2 JAK1 PRKCSH SERPINE1 CDH2 GCN1 GLG1 THY1 SLC30A1 LRRC8C EIF4G1 GPR68 MACF1 PANX1 CD46 CLDND1 DCBLD2 ERP44 PHGDH SLC12A4 RAD50 ATRN ANXA6 TNPO1 LAMB1 DDR2 HEG1 PCDH1 RCN3 INSR ABCA1 SCARF2 PACC1 ACTN4 ITGB3 GFPT1 PLAU PFN1 PCDHGB5 UBA1 ADAM9 IGDCC4 PDGFRA ACTG1 NRG1 FKBP10 CD99 SLC12A6 HK2 SLC7A2 ROBO1 MYO1C PLOD1 CD320 PTPRK SLC44A2 CALR HLA-B ANXA11 MPZL1 NCAM2 TGM2 IPO7 BSG MCAM VIM SLC16A2 EPS15 CD82 LGALS1 CD58 SIRPA EMB TNFRSF10B SLC38A1 THBD SLC39A10 SLC20A2 KIAA0319L YWHAQ FAT4 HYOU1 HNRNPK MCCC1 M6PR KIF14 P4HB CKAP4 SND1 GYPC TMEM94 LRP1 ECE1 PDGFRB LAMC1 AKAP12 INF2 SLC12A7 S1PR2 EEF2 F2R TMEM248 SRSF2 KIRREL1 SLC6A8 EIF4A2 ITGB6 APP DYNC1H1 ALDOA CHRM2 PTPRF TPR SLC2A1 TNFRSF10D VCP LNPEP CNTN3 PTK7 TMEM154 HDLBP MYH9 IQCK VCAN DNAJC5 NECTIN3 TFRC COL6A1 HADHA L1CAM USP9X YWHAE FLNB SLC39A14 RBM12 F3 ADCY9 HSP90AA1 P4HA2 PXDN SUSD5 FLNC FLRT3 TXN ITGA4 PCDH18 PCCB PDIA4 PROCR PODXL CRIM1 SLC25A5 FAP CADM1 HNRNPM ITGA11 ATP10D PDCD6IP LRPAP1 ENG CCT7 APOB TMEM132A RNH1 CLIC1 COL1A1 GBF1 VAPB CDCP1 CD99L2 TMEM87A PLOD2 ENPP1 TPBG ECSCR NOTCH2 EPRS1 PDIA6 CALD1 SLC6A15 HNRNPD PLXND1 LRRC8A PC CD276 PRSS3 CAT COPA SLC7A11 CD59 PCDH7 ADGRA2 EVI2B ADCY6 SEMA6D ITGAV CTNND1 RECK ITGB5 PTPRG ITGB1 EMP3 HUWE1 EFNB1 USO1 NCSTN PAPPA ITGA2 UBR4 CLMP BMPR2 YWHAH CBARP CALU KPNB1 STEAP3 SDC1 CLTC ANTXR2 COL1A2 DCBLD1 BCAM HLA-G THBS1 RAB2A TAGLN SLC5A6 ADAM10 CTNNA1 YWHAZ TPM4 TBXAS1 IGF2R ANO1 HSPA5 DPP4 FAS BTN2A1 TUFM CAP1 TFPI2 ANO6 MARCKSL1 ACACA ADAM17 TENM4 EPHA4 RFTN1 SEMA7A RELL1 TGFBR2 CDH13 SLC6A9 GOLGB1 DNAJC13 FAM234A NRP1 PCCA ACTN1 LPAR1 COL6A3 FLNA TGOLN2 DSP SLC20A1 SPTBN1 ITGA6 GPR176 SLC1A5 FERMT2 P4HA1 VARS1 HSPA9 DCHS1 SLC39A6 ATP1A1 ATP13A3 LUC7L2 NTM TRPA1 EDIL3 EEF1B2 EFNB2 EGFR PLAUR IGSF8 FASN LRPPRC ATP1B3 ESYT1 GNAI2 LRP6 CCT4 GALNT5 VPS35 SV2A OSMR VLDLR DAG1 VASN MYOF CD44 ANXA5 FLRT2 MED12L DNASE1L1 ITGA3 CSPG4 CPD NRP2 NECTIN2 COL12A1 MMP14 GYG1 SLC38A2 LRP8 IL1RAP CD274 SLC9A1 TNFSF4 SYPL1 IL6ST NTSR1 CMTM6 HSPA4 ERO1A HSPD1 CAND1 SLC12A2 TFPI PRNP BASP1 PDCD1LG2 CDC50A SERPINH1 ITGA1 IFNAR1 IGF1R FAT1 SLC16A1 RTN4 RPN2 CD47 ICAM5 IL17RA ATP1B1 STT3A TLN1 MARCKS ACACB CD248 CD151 CANX YWHAG ICAM1 CDH11 CYFIP1 PKM NOTCH1 CDH6 GAPDH LDLR HRH1 MXRA8 JAG1 PTPRA CD109 RBM39 ENPEP JAM3 ALCAM RER1 ABCC1 LAMP1 PLXDC2 PDIA3 ITGA5 ASPH PTPRJ ADGRL2 PLXNB2 LRRC8D SSR1 NEO1 SCARB2 ENO1 ATP2A2 MMP2 CAPN2 RAB3B SLC7A1 ANPEP R3HDM2 TXNDC5 SLC4A2 IQGAP1 PPP2R1A
Column: NIHMS69176-supplement-Supplementary_Table_1.xlsx-Results-Unnamed_2
Caption: and 135 significantly up and downregulated respectively in HRASG12V-induced senescent (RIS) cells (Fig. 1c, **Supplementary Table 1**)

Genes (6): DLL4 DLL1 DLL3 JAG2 JAG1 TCEAL1
Column: NIHMS69176-supplement-Supplementary_Table_2.xlsx-Supp_Figure_5-Unnamed_0
Caption: significant. All the study data including statistical tests and exact p-values is provided in **supplementary table 2**

Paper: PMC5008465
